Paper: PMC5674233
Source: Rummagene, which extracts columns of genes from supplementary tables. Genes are given as human symbols even where the study used another organism, and not in the table's order.

Column: 13046_2017_619_MOESM5_ESM.xlsx-TAGLN2_positive-related_genes-Supplementary_Table_1_List_of_TAGLN2-related_genes
Caption: negative-related genes (n = 822), which were subsequently subjected to pathway analysis (Additional file **5**)  List of TAGLN2-related genes. (XLSX 38 kb)
Genes (1320): AAGAB ABCC3 ABITRAM ABRACL ACAA2 ACADS ACOT9 ACSS3 ACTL10 ACTL6A ACTN1 ACTN4 ACTR3 ADAM12 ADAM9 ADAMTSL4 ADCK2 ADH5 ADM ADPGK ADPRH ADPRS ADRM1 AEBP1 AEN AFAP1L1 AGA AGTRAP AHCY AK2 AKIRIN1 ALG1 ALG14 ALG2 ALG3 ALG5 ALG8 ALOX5AP ANAPC11 ANG ANGPT2 ANKRD53 ANTXR2 ANXA1 ANXA2 ANXA4 ANXA5 AP1S2 AP1S3 AP2S1 AP3S1 AP4M1 APH1A APOBEC3B APOBEC3C APOBEC3D APOBEC3F APOBEC3G AQP5 ARAF ARAP3 ARB2A ARF1 ARF4 ARF5 ARFIP1 ARHGAP15 ARHGAP18 ARHGAP29 ARHGDIB ARL1 ARL2BP ARL4C ARMC10 ARPC1A ARPC1B ARPC2 ARPC4 ARPC5 ARRDC3 ARSD ARSJ ARSK ASF1B ASL ATF5 ATG10 ATG4A ATG5 ATP1B3 ATP5MC3 ATP5MF ATP5PB ATP6AP2 ATP6V0B ATP6V0E1 ATP6V1C2 ATRAID AURKA B2M B3GALNT1 B3GNT5 B9D2 BACE2 BAK1 BATF3 BAX BBS12 BCAP29 BCAP31 BCAS2 BCAT1 BCKDK BCL10 BCL2L12 BCL3 BCL7B BEST4 BFAR BGN BMAL1 BMAL2 BOD1 BOLA3 BRI3 BST1 BTG3 BUD31 BZW1 C14orf119 C19orf53 C1GALT1C1 C1QTNF2 C1R C1RL C1S C1orf174 C1orf54 C3orf38 C5orf15 C6orf141 C8orf48 C8orf76 CABP4 CALD1 CALHM2 CALR CALU CAMK2D CANT1 CAP1 CAPG CAPNS1 CAPZA1 CARD16 CARD19 CARHSP1 CASP1 CASP3 CASP4 CASP6 CASP7 CASP8 CAST CATSPER1 CAV2 CAVIN1 CAVIN3 CBR1 CCDC125 CCNA2 CCNB1 CCNYL1 CD109 CD151 CD164 CD248 CD276 CD320 CD44 CD48 CD58 CD63 CD93 CD99 CDC20 CDC42 CDC6 CDCA8 CDCP1 CDH2 CDK2 CDKN2C CDKN3 CEBPB CEBPD CENPA CENPK CENPL CENPN CENPU CEP112 CEP20 CEP55 CEP89 CEPT1 CERS2 CERS5 CETN2 CFAP119 CFAP298 CFI CFLAR CGAS CHAF1B CHCHD3 CHI3L1 CHID1 CHLSN CHPF2 CHST12 CHST14 CHST2 CIAO2A CISD2 CKAP4 CKLF CKM CKS2 CLCF1 CLDN12 CLDN23 CLEC18A CLEC18B CLEC5A CLIC1 CLIC4 CLN5 CLPP CLPTM1L CMC1 CMTM3 CMTM6 CNEP1R1 CNIH4 CNN3 CNPY4 COL4A1 COL4A2 COL5A2 COL6A1 COL6A2 COLGALT1 COMMD10 COMMD7 COMMD8 COPB1 COPB2 COPE COPS3 COPZ2 COQ2 COX6B1 COX7B CPQ CPSF4 CPVL CRLF3 CROT CSNK1A1 CSTA CSTB CTBS CTF1 CTNNA1 CTNNAL1 CTNNB1 CTSA CTSB CUL7 CXCR4 CYB561D2 CYBC1 CYP2S1 CYREN DALRD3 DAP DAP3 DBNL DCTD DDB2 DDOST DDX39A DDX47 DEDD2 DEGS1 DENND2D DENR DEPDC1 DERL2 DERL3 DHDDS DHRS13 DHRSX DHX40 DIRAS3 DLGAP5 DMAC2 DMRTA2 DNAAF5 DNAJB11 DNAJB9 DNAJC10 DNAJC22 DNAJC25 DNALI1 DNPEP DNTTIP1 DOK1 DPAGT1 DPH3 DPM1 DPY19L1 DPY30 DPYD DR1 DRAM1 DRC9 DSN1 DTYMK DUSP23 DYNC2I2 DYNLL1 DYNLT1 DYNLT3 DYRK3 E2F7 E2F8 ECE1 ECHDC2 ECSCR ECT2 EDARADD EDEM2 EFEMP1 EFEMP2 EFNB2 EGLN2 EHD2 EHD4 EID3 EIF2B3 EIF3I EIF4A3 EIF5AL1 EIF6 ELF4 ELMOD2 EMC3 EMILIN2 EMP1 EMP3 ENG ENO1 ENPEP EOGT EOLA1 EPCIP EPS8 ERGIC1 ERGIC3 ERI1 ERMAP ESYT1 ETF1 ETHE1 EVA1B EVA1C EVC2 EXOC3L2 EXT2 EXTL2 EYA4 F11R F3 FAAP24 FABP5 FABP7 FADD FAF1 FAH FAM114A1 FAM114A2 FAM120AOS FAM174C FAM181A FAM20C FAM221A FAM3C FAM86B1 FAM86B2 FAM91A1 FAR2 FARS2 FAS FASTKD2 FBLIM1 FBLN7 FBXL13 FBXO17 FBXO22 FBXO39 FBXO4 FBXW9 FCER1G FCGR2A FCGR2B FCGR2C FCGRT FCHSD1 FEM1C FES FGFRL1 FGGY FHL3 FHOD1 FKBP10 FKBP1A FKBP9 FLAD1 FLNA FLOT1 FLOT2 FNDC11 FNDC3B FPGT FRMD8 FRRS1 FSIP1 FSTL1 FUCA2 FXYD5 FYTTD1 FZD6 FZD7 G6PC3 G6PD GADD45A GAL3ST4 GALM GALNS GALNT2 GANAB GBE1 GCLM GDF15 GEMIN7 GET3 GGACT GGCX GGH GGN GIMAP2 GINS1 GJC1 GLA GLB1 GLIPR1 GLMP GLRX GLT8D1 GMPPA GMPPB GMPS GNAI3 GNB2 GNG10 GNG12 GNG5 GNPDA1 GOLPH3 GON7 GPC1 GPN1 GPR108 GPR3 GPR65 GPX7 GPX8 GRB10 GRN GRPEL2 GRWD1 GSAP GSDMD GSS GSTK1 GTF2E2 GTF3A GUSB GYS1 H2AJ HAT1 HAUS1 HAUS2 HBP1 HCCS HDAC1 HDAC3 HDAC7 HDHD3 HEBP2 HEXA HEXB HFE HILPDA HINT1 HLA-A HLA-DMB HLA-DRA HM13 HMGCL HMGN2 HMGN4 HPS3 HRH1 HS2ST1 HSD17B10 HSD3B7 HSP90B1 HSPA5 HSPB1 HSPG2 HYAL2 HYCC1 IAH1 ICAM3 ICMT IDH1 IER5 IER5L IFI30 IFITM2 IFITM3 IFNGR2 IFRD1 IFRD2 IFT22 IFT25 IFT52 IFT56 IFT57 IGFBP2 IGFBP3 IGFBP7 IGFLR1 IKBIP IL10RB IL13RA1 IL13RA2 IL17RC IL1RAP IL7 ILK IMMT INAFM1 INSIG2 IQGAP1 IRAK4 ISG20 ITGA1 ITGA5 ITGA7 ITGB1 ITGB1BP1 ITGB3 ITGB3BP ITPKC JHY JTB KCNE3 KCNE4 KCTD14 KDELR1 KDELR2 KHNYN KIAA0040 KIF18A KIF20A KIF9 KLHDC8A KLHL4 KPNA2 KPNA4 KRT10 KTI12 KXD1 KYNU LAMB2 LAMC1 LAMTOR2 LAMTOR5 LAP3 LAPTM4A LATS2 LCTL LDAF1 LDHA LENG9 LEPROT LGALS1 LGALS3 LGALS3BP LGALS8 LITAF LMAN1 LMAN2 LMNA LMO2 LOX LOXL3 LPAR6 LRR1 LRRC42 LRRC59 LRRFIP1 LRWD1 LSM10 LSM4 LSM5 LSP1 LTAP1 LTBR LXN LYPLA1 LYSMD3 MAEL MAGOH MAGT1 MALSU1 MAN1C1 MANEA MANF MAOB MAP2K3 MAP3K20 MAP3K6 MAP3K7CL MARVELD1 MBD2 MBOAT7 MCAM MCUB MDK MEA1 MED8 MELK MFAP3 MFSD1 MFSD12 MGAT1 MGAT2 MGAT4B MGST2 MICALL2 MICOS10 MIF MIPEP MLX MMADHC MMP14 MOB1A MOSPD3 MPV17 MPZL2 MR1 MRC2 MREG MRGBP MRM2 MRPL13 MRPL15 MRPL32 MRPL36 MRPL37 MRPL39 MRPL42 MRPS12 MRPS15 MRPS24 MSN MSR1 MTCH2 MTFR1 MTHFS MTMR11 MUL1 MXRA7 MXRA8 MYADM MYCBP MYD88 MYDGF MYL12A MYL12B MYL6 MYO1B MYOF NAA10 NAA20 NAGA NAMPT NANP NAT1 NCF1 NCSTN NDC1 NDUFA3 NDUFS5 NECAP2 NECTIN2 NEIL3 NEK2 NEK6 NEMP2 NEU1 NFE2L3 NFKBIZ NIBAN1 NIP7 NIPA2 NIPSNAP3A NKX2-5 NME2 NMI NMNAT1 NNMT NOP10 NOX4 NPC2 NPEPL1 NRAS NRBP1 NRM NRP1 NSUN7 NTAN1 NUCB1 NUDT19 NUP37 NUP54 NXT1 OAZ1 OCIAD2 OLFML2A OLFML3 OR51E1 ORC5 ORMDL2 OSBPL10 OSER1 OSMR OST4 OSTC OSTM1 OVCA2 P3H2 P3H4 P4HB PALLD PALM2AKAP2 PARP9 PARPBP PARVB PCLAF PCNA PCNP PDCD1LG2 PDGFA PDIA4 PDIA5 PDIA6 PDK3 PDLIM1 PDLIM3 PDLIM4 PDLIM7 PDPN PDRG1 PDZD11 PECAM1 PEF1 PELO PEX2 PFN1 PGAP6 PGK1 PGLS PGM1 PGM2 PHB1 PHETA2 PHF11 PHPT1 PHTF1 PIGB PIGC PIGK PIGT PKD2 PKIB PLA2G5 PLAU PLAUR PLBD1 PLEK2 PLEKHA4 PLEKHF2 PLEKHG1 PLIN2 PLK3 PLOD1 PLOD2 PLOD3 PLP2 PLS3 PLSCR1 PLSCR3 PMM2 PMP22 PNO1 PNP PNPLA4 POFUT1 POGLUT3 POLE2 POLR1D POLR1F POLR2I POLR2L POMGNT1 POP4 POR PPA2 PPCS PPDPF PPIA PPIB PPIC PPIH PPM1M PPP1CA PPP1CB PPP1R15A PPP1R35 PPP1R3B PPP4C PRDX4 PRICKLE3 PRMT6 PROCR PROS1 PRPS2 PRR7 PRUNE1 PRXL2C PSMA1 PSMA2 PSMA5 PSMA7 PSMB2 PSMB3 PSMB4 PSMB8 PSMC2 PSMC4 PSMD12 PSMD14 PSMD5 PSMD8 PSMD9 PSMG3 PSRC1 PTGFRN PTGR1 PTMA PTN PTPN12 PTPN2 PTPN22 PTPN7 PTPN9 PTTG1 PUSL1 PYGL QNG1 QPCTL RAB27A RAB32 RAB33B RAB34 RAB36 RAB42 RAB5IF RAB8A RABAC1 RAC2 RAD54B RALB RAN RANBP9 RAP1A RAP1B RAP2B RAP2C RARS1 RASSF1 RBM7 RBMS1 RBP1 RCAN1 RCAN3 RDM1 REEP4 RELB RER1 REXO2 RFC2 RGS19 RHBDD2 RHOA RHOC RHOJ RIN1 RINL RINT1 RIOK3 RIPK1 RIPOR3 RIT1 RNASE4 RNF135 RNF14 RNF181 RNF7 RNFT1 ROMO1 RP2 RPA3 RPAP2 RPF1 RPL41 RPN1 RPN2 RRAS RRM2 RRP36 RSRC1 RTCA RUBCNL RUNX1 RUVBL1 RXYLT1 S100A10 S100A11 S100A13 S100A16 S100A4 S100A6 SAR1B SAT1 SBNO2 SCPEP1 SCYL2 SDCBP SDF2L1 SDF4 SDHAF3 SDHC SEC22B SEC24D SEC61A1 SEC61B SELENON SELENOS SEPHS2 SERPINA1 SERPINA3 SERPINB1 SERPINB6 SERPINB8 SERPINE1 SERPING1 SERPINH1 SERTAD1 SERTAD3 SETD9 SF3A3 SGSH SH2D4A SH3BGRL3 SH3GLB1 SHC1 SHCBP1 SHISA5 SHISAL2A SHOX2 SHQ1 SHROOM3 SIL1 SKA1 SKIC8 SLAIN2 SLBP SLC10A3 SLC16A3 SLC25A19 SLC25A24 SLC25A39 SLC25A43 SLC25A45 SLC26A2 SLC27A3 SLC2A10 SLC2A4RG SLC2A9 SLC30A5 SLC30A7 SLC31A1 SLC33A1 SLC35A2 SLC35A4 SLC35B1 SLC35C1 SLC35D1 SLC35D2 SLC35F5 SLC35F6 SLC35G2 SLC39A1 SLC39A3 SLC39A8 SLC43A3 SLC4A3 SLC52A2 SLC61A1 SLC66A1 SLC66A3 SLC67A1 SLC75A1 SLFN12 SMAGP SMC4 SMIM12 SMIM3 SMS SNAP23 SNAPC2 SNRNP40 SNRPB SNRPD2 SNUPN SNX10 SNX17 SNX3 SOAT1 SOCS3 SOD2 SP100 SP140L SPAG4 SPATA17 SPATA6 SPATS2L SPCS3 SPINK8 SPPL2A SPRY1 SPRY2 SQOR SRA1 SRPRA SRPRB SRPX2 SRSF9 SSBP1 SSBP2 SSBP4 SSH3 SSNA1 SSR3 STARD3NL STBD1 STEAP1 STEAP3 STIL STK17A STK40 STMP1 STT3A STX2 SUMF1 SUMO3 SURF4 SUSD2 SWAP70 SYDE1 SYPL1 SZRD1 TAF10 TAF12 TAF13 TAF9 TANK TBC1D1 TBC1D23 TBCA TBL2 TCAF2 TCEA3 TCEAL9 TCIRG1 TCTN1 TCTN2 TEAD3 TENT5A TES TEX261 TFG TFRC TGFB1 TGFB1I1 TGFBI TGIF1 TICAM2 TIFA TIMCC TIMP1 TK1 TM9SF1 TMBIM1 TMBIM4 TMCO1 TMED1 TMED10 TMED2 TMED3 TMED4 TMED5 TMED7 TMED9 TMEM106C TMEM107 TMEM109 TMEM147 TMEM154 TMEM158 TMEM165 TMEM168 TMEM176B TMEM179B TMEM185B TMEM205 TMEM214 TMEM230 TMEM234 TMEM248 TMEM255B TMEM43 TMEM45A TMEM50A TMEM50B TMEM51 TMEM54 TMEM59 TMEM60 TMEM61 TMEM64 TMEM67 TMEM70 TMEM71 TMSB10 TMT1B TNC TNFAIP6 TNFRSF11B TNFRSF12A TNFRSF14 TNFRSF19 TNFRSF1A TNFSF12-TNFSF13 TOM1L1 TOMM5 TOR1A TOR1B TOR3A TP53I13 TPD52L2 TPGS2 TPI1 TPM3 TPM4 TPRA1 TPRG1 TPST1 TRADD TRAF5 TRAM1 TRAPPC3 TRAPPC5 TRIAP1 TRIM21 TRIM5 TRIM6 TRIP10 TRIP13 TRIP4 TRIP6 TRNAU1AP TSEN34 TSPAN17 TSPAN4 TSPAN6 TSPO TSTD1 TTC12 TTC38 TTC39A TTC4 TTYH3 TUBA1B TUBA1C TUBB4B TUBB6 TWF1 TWF2 TWSG1 TXLNA TXN TXNDC12 TXNDC15 TXNDC17 TXNDC5 TYMS UBALD2 UBE2A UBE2D2 UBE2D3 UBE2F UBE2J2 UBE2N UBE2Z UBE3C UBL4A UBL5 UCHL3 UGCG ULBP2 ULBP3 ULK4 UNC45A UNC93B1 UPP1 UQCR11 UQCRQ UROD USO1 VAMP3 VAMP5 VAMP8 VASN VASP VEGFA VIM VKORC1 VMP1 VPS25 VPS29 VWA1 WARS2 WDR1 WDR41 WDR77 WDR83OS WEE1 WIPI1 WTAP WWTR1 XBP1 XKR8 XRN2 YDJC YIF1B YIPF1 YIPF2 YIPF5 ZCCHC9 ZDHHC1 ZDHHC12 ZDHHC18 ZDHHC4 ZFAND2A ZFAND6 ZFP36L2 ZMPSTE24 ZNF20 ZNF207 ZNF217 ZNF410 ZNF416 ZNF436 ZNF530 ZNF552 ZNF584 ZNF593 ZNF600 ZNF765 ZNF816 ZNF90 ZYX

Column: 13046_2017_619_MOESM5_ESM.xlsx-TAGLN2_negative-related_genes-Unnamed_0
Caption: negative-related genes (n = 822), which were subsequently subjected to pathway analysis (Additional file **5**)  List of TAGLN2-related genes. (XLSX 38 kb)
Genes (786): AARS1 ABAT ABCA3 ABHD6 ABI1 ABL2 ABLIM1 ACACA ACADSB ACBD5 ACO2 ACTR1A ACVR2B ADAMTS13 ADCK1 ADCY5 ADD1 ADGRA1 ADGRB3 ADGRL1 ADGRL3 ADHFE1 ADO AKAP1 AKAP11 AKAP6 ALCAM ALDH2 ALDH5A1 ALDOC AMER2 AMOTL2 ANKRD12 ANKRD13B ANKRD16 ANKRD26 ANKRD28 ANKRD46 AP2B1 APBA2 APBB1 APC2 ARFGAP2 ARHGAP12 ARHGAP32 ARHGEF9 ARID1B ARID4A ARID4B ARK2C ARPP21 ASB1 ASB13 ASCC1 ASH1L ASXL3 ATAD1 ATG13 ATG2B ATM ATP6V0A1 ATP6V1G2 ATP8A1 ATP9A BAZ2B BCL7A BCR BDP1 BEND7 BEX4 BICRAL BIRC6 BLTP1 BLTP3B BMP2 BMPR2 BMS1 BOD1L1 BRD1 BRD10 BRD3 BRD7 BRF1 BRSK2 BRWD1 BTRC C10orf88 C14orf132 C22orf39 C6orf136 C6orf47 CACNA2D2 CADM2 CAMSAP1 CAMSAP2 CAMSAP3 CARF CARMIL3 CASC3 CASKIN1 CBFA2T3 CCAR2 CCDC120 CCDC186 CCDC6 CCDC85C CCDC88A CCNY CCSER2 CDC42BPB CDC50A CDH10 CDH20 CDHR1 CDK5R1 CECR2 CELF2 CEP250 CEP350 CEP68 CGREF1 CHD2 CHD3 CHD6 CHD7 CHD8 CHRNA4 CILK1 CLASP2 CLCN6 CLEC16A CLIP3 CNNM2 CNRIP1 COX15 CPEB3 CRAMP1 CREBBP CRTC1 CRY2 CSDC2 CSMD3 CSNK1E CSTF2T CTBP2 CTC1 CTIF CTTNBP2 CUL9 CXXC4 CYTH1 DCAF11 DCTN1 DDB1 DDX25 DDX42 DDX51 DDX6 DEAF1 DENND11 DENND5A DENND5B DHTKD1 DHX38 DIP2A DIP2C DIS3L2 DISP3 DLG5 DLGAP1 DMXL1 DMXL2 DNAAF9 DNAJB12 DNAJC12 DNAJC27 DNM3 DOP1A DPP10 DPYSL4 DROSHA DRP2 DSCAML1 DST DUSP26 DYNC1H1 DYNLL2 DZIP3 EBF4 EDRF1 EEF1AKMT2 EFR3B EHMT2 EIF3A EIF3L EIF4EBP2 EIF4ENIF1 ELFN2 ELMO1 EML5 ENOX1 EPC1 EPOP ERCC5 ERCC6 ESS2 EVI5L EVL EXOC8 EZH1 FAIM2 FAM110B FAM117B FAM133A FAM13C FAM149B1 FAM161B FAM168B FAM169A FAM171A1 FAM171A2 FAM171B FAM222A FAN1 FAXC FBH1 FBLL1 FBRSL1 FBXL19 FBXO11 FBXW11 FBXW4 FCHSD2 FERMT1 FHIP2A FLRT1 FLYWCH1 FOXN3 FOXO3 FOXO3B FOXO4 FRA10AC1 FRMD4A FRS3 FRY FUT9 FXR2 FXYD6 FYRD1 GABBR1 GABRB3 GALNT13 GBF1 GCLC GCSH GDAP1 GDPD1 GGA1 GID4 GIGYF2 GIT1 GLUD1 GNAI1 GNAL GNAO1 GNAZ GOPC GPATCH8 GPHN GPM6A GPR173 GPSM1 GRAMD1B GRIA2 GRIA4 GRID1 GRIK4 GRIPAP1 GRK3 GTPBP1 HDAC4 HDAC5 HEATR5B HECA HECTD1 HECTD4 HELZ HERC1 HERC2 HERC4 HIF1AN HINT3 HIPK2 HIRA HIRIP3 HNRNPH3 HNRNPUL2 HOOK3 HPS4 HSFX2 HTATSF1 HUWE1 HYCC2 IDI1 IGHMBP2 IGIP IKZF5 IL1RAPL1 INO80 INO80D INPP1 INPP5A INTS2 ITPK1 JADE3 JARID2 JMJD1C JMY JPH3 JPH4 JRK KAT6B KAT8 KBTBD6 KBTBD7 KCNB1 KCNIP3 KCNJ10 KDM3B KDM4B KDM7A KIAA0232 KIAA1755 KIDINS220 KIF13A KIF1A KIF1B KIF21B KIF2A KIF3A KIF5B KIFBP KLC4 KLF12 KLF13 KLHDC1 KLHDC3 KLHL28 KLHL32 KLRC3 KMT2A KMT5B KSR1 KSR2 KYAT1 L2HGDH LARP4B LDB1 LHFPL4 LMTK3 LPIN1 LRCH2 LRIG1 LRP1B LRRC1 LRRC20 LRRC27 LRRC37B LRRC4 LRRC4C LRRTM3 LRRTM4 LRSAM1 LSAMP MACROH2A2 MADD MAP2 MAP4K5 MAPK10 MAPK8 MAPK8IP2 MAPK8IP3 MAPT MARF1 MAST1 MATR3 MBD5 MBTD1 MCF2L2 MDGA2 MDN1 MED13L MGAT3 MGAT4C MIB1 MICAL3 MICU1 MINDY3 MIPOL1 MKRN3 MLLT6 MMS19 MN1 MORN4 MPRIP MRFAP1 MTA3 MTCL3 MTMR1 MTMR3 MTMR7 MTMR9 MTPAP MTSS2 MXI1 MYCBP2 MYH14 MYO18A NALCN NALF1 NAP1L3 NBR1 NCAM1 NCAM2 NCOA1 NDRG2 NDRG3 NECTIN1 NEMF NET1 NEURL4 NF1 NF2 NIPBL NISCH NLGN2 NMNAT2 NMT2 NOL4 NOLC1 NOP9 NR1D2 NRG3 NRXN1 NRXN2 NSUN6 NTM NTNG2 NTRK2 NUMA1 NUTM2A NUTM2D OAT OGA OLIG2 OMG OPHN1 OSBPL2 OTUD5 OTUD7A PABPC5 PAFAH1B1 PARG PATZ1 PBLD PC PCBP3 PCDH11X PCDH15 PCDH7 PCMTD1 PCNT PDCD11 PDCD4 PDP2 PDZD4 PDZD8 PEAK1 PELI2 PELP1 PFKM PGAP4 PHACTR3 PHF2 PHF20 PHF21A PHF21B PHF3 PHLPP1 PHLPP2 PHYHIPL PIANP PIK3R1 PIKFYVE PIP4K2B PLA2G6 PLCB1 PLCL1 PLEKHM3 PNMA1 POLL POLR3A PORCN POU6F1 PPP1R26 PPP1R3E PPP1R9A PPP1R9B PPP6R2 PRDM10 PRDM11 PRKCA PSME3IP1 PTPRT PUM2 PURA R3HCC1L RAB18 RAB5B RAB6C RABEP1 RABGAP1 RAI2 RALGAPA1 RALGPS1 RAP2A RAPGEF2 RASGEF1C RASL10A RB1CC1 RBM17 RBSN RC3H1 RCOR2 REPS2 RFTN2 RFX7 RGPD3 RGPD4 RIC3 RICTOR RNF112 RNF146 RPL17 RPRD2 RPS6KA5 RPS6KL1 RSF1 RTN1 RTN3 RUFY2 RUFY3 RUNDC3A RUNX1T1 RUSC2 SAFB SAMD14 SAMD8 SART1 SATB1 SBF1 SCAI SCAMP5 SCAPER SCD SEC24C SECISBP2L SEMA4G SEMA6B SERP2 SGMS1 SGSM1 SGSM2 SH3GL2 SHANK2 SHD SHF SHISA7 SHPRH SIK3 SIRT1 SLC12A6 SLC16A9 SLC1A6 SLC22A17 SLC23A2 SLC25A23 SLC25A27 SLC25A28 SLC25A41 SLC2A11 SLC4A1AP SLC68A1 SLC9A6 SLITRK1 SLITRK2 SLITRK5 SMAD7 SMAD9 SMARCC2 SMOC1 SMPD3 SNAP91 SNAPC4 SNX27 SOBP SOCS7 SORCS3 SOS2 SOX6 SOX8 SPAG9 SPAST SPHKAP SPIN3 SPIRE1 SPTAN1 SPTBN2 SREBF2 SRGAP3 SS18L1 SSBP3 ST13 STAM STARD10 SUFU SURF6 SYNRG TAB1 TAF3 TAFA5 TAOK2 TAPT1 TARS3 TAS2R4 TASOR2 TBC1D14 TBC1D24 TBC1D5 TBKBP1 TCEAL2 TCEAL3 TCF20 TCF25 TECTA TEF TERF2 TERF2IP TET1 TET3 TFAP4 THNSL1 THRA THUMPD1 TLCD3B TLCD5 TLK2 TM9SF3 TMCC1 TMCC2 TMED8 TMEFF2 TMEM121B TMEM170B TMEM8B TMOD2 TNK2 TNKS2 TNPO2 TNRC6B TNRC6C TOM1L2 TOP2B TRAK1 TRAM1L1 TRAPPC9 TRIM23 TRIM8 TSC1 TSC2 TSHZ1 TSNARE1 TSPAN7 TSPOAP1 TSPYL4 TTBK1 TTC3 TTC33 TTLL12 TUB TUBGCP2 TUBGCP4 TUT1 TXNDC16 UBE2O UBN2 UBQLN2 UBQLN4 UBR3 UBTF UNC5A UNKL UPF2 USF3 USP11 USP20 USP27X USP34 USP43 USP47 USP54 USP7 VCPIP1 VPS33B VPS4A VPS52 VPS53 VTI1A WAC WAPL WASF3 WASHC2C WBP2 WDFY3 WDR37 WDR48 WDR59 YLPM1 YPEL1 YPEL4 YTHDC1 ZBTB4 ZBTB43 ZBTB44 ZBTB47 ZC3H12B ZC3H6 ZC3H7B ZCCHC14 ZCCHC24 ZDHHC17 ZDHHC22 ZFP41 ZFP62 ZFYVE27 ZHX2 ZKSCAN2 ZMIZ1 ZMYND11 ZNF142 ZNF197 ZNF236 ZNF248 ZNF25 ZNF275 ZNF276 ZNF280B ZNF292 ZNF33A ZNF37A ZNF397 ZNF407 ZNF423 ZNF445 ZNF493 ZNF517 ZNF518A ZNF540 ZNF609 ZNF638 ZNF687 ZNF696 ZNF711 ZNF721 ZNF737 ZNF74 ZNF740 ZNF770 ZNF778 ZNF821 ZNF839 ZNF91 ZRANB1 ZSCAN2 ZSCAN29 ZSWIM8
